Paper: PMC10170481
Gene lists read by software from the paper's tables and supplementary files (Rummagene). Names were converted to human gene symbols, whatever the organism studied; row order is not kept.

Column: or-49-06-08550.nxml--Pathway_of_action_or_targets
Caption: miRNAs involved in regulatory processes and the relevant mechanisms of action are summarized below (**Table II**)  Role of miRNAs in the regulation of autophagy in HCCATG2A and RAB1BATG7ATG5 and ATG16L1FOXO3aULK1RAB5A, STMN1 and ATG4DEZH2ATG5Beclin 1 and ATG5PARD3PIK3R3EVA1ABACH1USP9X/P53CALR-OSTC endoplasmic reticulum protein folding pathwayTGF-β2FBXW7ZNF225
Genes (10): ATG5, ATG7, BACH1, EVA1A, EZH2, FBXW7, PARD3, PIK3R3, ULK1, ZNF225
